Paper: PMC11537935
Gene lists read by software from the paper's tables and supplementary files (Rummagene). Names were converted to human gene symbols, whatever the organism studied; row order is not kept.

Column: Table1.xlsx-Sheet1-Upregulated_gene_lists_of_KD_patients_before_treatment_from_four_comparsion_groups
Genes (59): ACSL1 ANXA3 ARHGAP26 BASP1 BST1 C5AR1 CAMP CD177 CMTM2 CSF3R DEFA3 DUSP1 EPHB1 FCGR2A FCGR3B FOLR3 FPR1 FTH1 G0S2 GK H2AC6 HBA1 HBB HP IFIT1 IFITM3 IGSF6 IL1R2 IL1RN ISG15 KCNJ15 LCN2 LILRB3 LMNB1 LRRK2 MCEMP1 MT2A MX1 NAMPT NCF1 NFE2 PADI4 PI3 PROK2 PYGL RAB31 RETN RGS2 RNF24 S100A12 S100A8 S100A9 S100P SAT1 SLC25A37 SLC2A3 SOCS3 TNFSF13B TXN

Column: Table1.xlsx-Sheet1-Unnamed_4
Genes (162): ACSL1 ADGRE2 ADM AIF1 ALAS2 ANPEP ANXA3 APLP2 APOBEC3A ARHGAP26 BASP1 BCL2A1 BST1 C19orf38 C5AR1 CALHM6 CAMP CAPG CCR1 CD14 CD177 CD74 CD79A CD79B CDA CEBPD CFD CFP CLEC12A CLEC4A CLEC4E CLEC7A CMTM2 CPPED1 CREB5 CRISPLD2 CSF3R CST3 CSTA CTSS CXCL16 CYBB CYP1B1 DUSP1 DUSP6 DYSF EGR1 EPHB1 FCER1G FCGR1A FCGR2A FCGR3B FCGRT FCN1 FGL2 FOLR3 FOS FPR1 FTH1 FTL G0S2 GK GRN H2AC19 HBA1 HBA2 HBB HCK HK3 HLA-DPA1 HLA-DQB1 HLA-DRA HLA-DRB1 HLA-DRB5 HP HSPA1A IFI27 IFI30 IFI6 IFIT1 IFIT2 IFIT3 IFITM3 IGSF6 IL1B IL1R2 IL1RN IRAK3 ISG15 KCNJ15 KCTD12 LCN2 LGALS2 LILRA2 LILRA5 LILRB2 LILRB3 LMNB1 LMO2 LRP1 LRRC25 LRRK2 LST1 LTF LYZ MAFB MARCKS MCEMP1 MMP9 MNDA MPEG1 MS4A1 MS4A6A MT2A MX1 NAIP NAMPT NCF1 NCF2 NFE2 PGLYRP1 PI3 PILRA PLAUR PLBD1 PROK2 PSAP PSTPIP2 PTAFR PYGL RAB31 RBP7 RETN RGS2 RNF130 RNF24 S100A12 S100A8 S100A9 S100P SAT1 SEC14L1 SECTM1 SERPINA1 SERPING1 SIRPA SLC11A1 SLC25A37 SLPI SOCS3 SPI1 STX11 TCL1A TIMP2 TMEM176A TMEM176B TNFAIP2 TNFSF13B TXN TYMP TYROBP VCAN

Column: Table1.xlsx-Sheet1-Unnamed_8
Genes (30): AFF3 AQP3 BACH2 BANK1 CCR7 CD19 CD22 CD24 CD72 CD74 CD79A CD79B FCER2 FCRL1 FCRLA HBB HLA-DQA1 HLA-DQA2 HLA-DRA LEF1 MAL MS4A1 MYC PRKAR2B RALGPS2 RETN SWAP70 TCL1A TSPAN13 VPREB3

Column: Table1.xlsx-Sheet1-Unnamed_12
Genes (208): ACSL1 ACTB AFF3 AIF1 ALOX5 ALPL ANPEP AOAH APLP2 APOBEC3A AQP9 BACH2 BANK1 BASP1 BCL2A1 BLVRA BST1 C5AR1 CALHM6 CAPG CASP1 CCR1 CD14 CD22 CD24 CD300E CD36 CD68 CD72 CD74 CD79A CD79B CDA CEBPD CFD CFP CLEC12A CLEC7A CMTM2 CPPED1 CPVL CREB5 CSF3R CST3 CST7 CSTA CTSB CTSD CTSS CTSZ CUX1 CXCR2 CYBB DMXL2 DUSP1 DUSP6 DYSF EFHD2 EGR1 FCER1G FCER2 FCGR1A FCGR2A FCGR3A FCGR3B FCN1 FCRL1 FCRLA FFAR2 FGL2 FGR FOS FPR1 FPR2 FTH1 FTL G0S2 GAB2 GAPT GAS7 GBP1 GCA GLUL GNAQ GRN HCK HERC5 HHEX HK3 HLA-DMA HLA-DMB HLA-DPA1 HLA-DPB1 HLA-DQA1 HLA-DQB1 HLA-DRA HLA-DRB1 HLA-DRB5 HVCN1 IER2 IFI30 IFI44L IFIT1 IFIT2 IFIT3 IFITM3 IGSF6 IL1RN IRAK3 IRF8 ISG15 ITGAM ITGAX JAML KCTD12 KYNU LGALS9 LILRA5 LILRB2 LILRB3 LRMDA LRP1 LRRC25 LRRK2 LST1 LY86 LYN LYZ MAFB MARCHF1 MARCKS MEGF9 MNDA MPEG1 MS4A1 MS4A6A MT2A MTSS1 MX1 MYO1F NAIP NAMPT NCF2 NFKBIA NINJ1 NRGN P2RX5 PAX5 PILRA PLAUR PLBD1 PLEK PLXDC2 PRAM1 PRF1 PRKAR2B PROK2 PSAP PTAFR PTPRE RAB31 RALGPS2 RBM47 RGS2 RNF130 RSAD2 RUBCNL S100A11 S100A12 S100A4 S100A6 S100A8 S100A9 SAT1 SBF2 SCIMP SECTM1 SERPINA1 SERPING1 SIGLEC1 SLC11A1 SLC31A2 SLC7A7 SLC8A1 SOD2 SPI1 SPIB STX11 SWAP70 SYK TBXAS1 TCL1A THEMIS2 TIMP1 TLR2 TLR4 TNFAIP2 TNFRSF10C TNFRSF1B TNFSF10 TNFSF13B TYMP TYROBP VCAN VCL VNN2 VPREB3 ZEB2

Column: Table2.xlsx-Sheet1-Downregulated_gene_lists_of_KD_patients_before_treatment_from_four_comparsion_groups
Genes (55): ABI3 ADGRG1 ANXA2 APOO C12orf75 CCL2 CCL4 CCL5 CD8A CLIC3 CRIP1 CST3 CTSW CX3CR1 CXCL10 DUSP2 FCGR3A FCRL6 FGFBP2 GNLY GZMA GZMB GZMH HOPX IFI27 IL2RB IL32 JCHAIN KLRB1 KLRD1 KLRF1 KLRG1 KLRK1 LAG3 LAIR2 LGALS1 LGALS2 LOC102724971 MATK MYOM2 NKG7 PRF1 PRSS23 PTGDS PYHIN1 RBFOX2 S1PR5 SAMD4A SH2D2A SLAMF7 SPON2 TBX21 WARS1 XBP1 ZNF683

Column: Table2.xlsx-Sheet1-Unnamed_4
Genes (89): ADGRG1 APOO ARL15 ATXN1 BCL2 BEX3 C12orf75 CALR CCL4 CCL5 CD38 CD8B CLIC3 CMC1 CRIP1 CTSW CX3CR1 CXCR3 DDOST DUSP2 FCRL6 FGFBP2 FKBP11 GNG11 GNLY GRAP2 GZMA GZMB GZMH GZMK H1-3 H2AC13 HOPX HSP90B1 IL2RB IL32 ITGB1 JCHAIN JUN KLRB1 KLRC1 KLRC2 KLRD1 KLRF1 KLRG1 KLRK1 LAG3 LAIR2 LIME1 MATK MTURN MYBL1 MYDGF MYL9 MZB1 NKG7 NRGN NUCB2 P4HB PDE4D PDIA4 PEBP1 PLCB1 PPBP PPIB PRF1 PRSS23 PYHIN1 RAP1GAP2 RBFOX2 RORA S100B S1PR5 SEC11C SH2D1B SH2D2A SPARC SPON2 SSR4 TBX21 TENT5C TGFBR3 THEMIS TOX TUBB1 TXNDC5 WWOX XBP1 XCL2

Column: Table2.xlsx-Sheet1-Unnamed_8
Genes (194): ABI3 ACTB ADGRG1 AHNAK AIF1 ALYREF ANXA1 ANXA2 ANXA5 AOAH APOBEC3A APOBEC3G BLVRA C12orf75 C1orf21 CAPN2 CASP1 CCL4 CCL4L2 CCL5 CD14 CD300A CD300E CD63 CD68 CD8A CDKN1C CEBPD CFD CHST12 CIMAP1B CLEC12A CLIC3 CMC1 CMIP CPPED1 CPVL CRIP1 CST3 CST7 CSTA CTSB CTSC CTSD CTSS CTSW CTSZ CX3CR1 CXCL10 DNAJC1 DUSP2 DUSP6 DYSF EFHD2 EGR1 EOMES EXT1 FCER1G FCGR1A FCGR3A FCN1 FCRL6 FGFBP2 FGL2 FGR FNDC3B FOS FPR1 FTH1 FTL GAPDH GBP1 GBP5 GCH1 GNLY GRN GZMA GZMB GZMH GZMK H1-10 H1-4 H4C8 HERC5 HOPX HSPA6 ID2 IFI27 IFI30 IFI44L IFI6 IFIT1 IFIT2 IFIT3 IFITM3 IGSF6 IL1RN IL2RB IL32 ISG15 ITGB1 KLRB1 KLRC1 KLRD1 KLRG1 LAG3 LAIR2 LAP3 LGALS1 LGALS2 LGALS3 LILRA5 LILRB2 LST1 LYZ MAFB MAN1A1 MARCKS MATK MNDA MPEG1 MS4A6A MS4A7 MT2A MX1 MYO1F MYOM2 NKG7 NPC2 OAS1 OTOF PILRA PLBD1 PLEK PLXDC2 PRDM1 PRF1 PRSS23 PSAP PSME2 PTGDS PTGER2 PTMS PTPRE PYHIN1 RHOC RNF130 RRAS RSAD2 S100A11 S100A12 S100A4 S100A6 S100A8 S100A9 S1PR5 SAMD4A SBF2 SECTM1 SERPINA1 SERPING1 SH2D2A SIGLEC1 SLAMF7 SLC11A1 SLC7A7 SLC8A1 SMCO4 SPON2 STOM STX11 STXBP2 TBX21 TCF7L2 TGFBR3 TIMP1 TLN1 TMEM176A TMEM176B TNFAIP2 TNFRSF1B TNFSF10 TNFSF13B TPST2 TTC38 TYMP TYROBP UBE2S VCAN WARS1 XBP1 ZEB2 ZNF683 ZSWIM6

Column: Table2.xlsx-Sheet1-Unnamed_12
Genes (183): ABCB9 ADIPOR1 ALAS2 ALG5 ANXA2 APOBEC3G AQP3 ARF4 ATP5MC1 B4GALT3 C12orf75 CALR CALU CANX CASP3 CCDC167 CD27 CD320 CD38 CDC20 CDK2AP2 CHPF CISD2 CITED2 CLPTM1L CPNE5 CRELD2 CYCS DCPS DDOST DEFA3 DENND5B DERL1 DERL2 DERL3 DNAJB11 DNAJB9 DNAJC3 DUT EAF2 EDEM1 EDEM2 ELL2 ERLEC1 FABP5 FKBP11 FKBP2 GAPDH GAS6 GGH GLCCI1 GMPPA GMPPB GNG7 H1-4 H2AZ1 H4C3 HBA1 HBA2 HBB HDLBP HERPUD1 HM13 HMGA1 HMGB2 HSP90B1 HSPA13 HSPA5 HSPD1 HSPE1 HYOU1 IDH2 IFI27 IRF4 ISOC2 ITGB1 ITGB7 ITM2C JCHAIN JUN KDELR1 KDELR2 KPNA2 LDHA LIME1 LMAN1 LMAN2 LOC102723407 LOC102724971 LRRC59 MAN1A1 MANEA MANF MEI1 MLEC MTDH MYDGF MZB1 NANS NCLN NUCB2 OSTC P4HB PDIA4 PDIA6 PEBP1 PIM2 PLPP5 POU2AF1 PPIB PRDM1 PRDX4 PREB PSMA3 PSMB2 PSME2 PTTG1 RPA3 RPL22L1 RPN1 RPN2 RRBP1 SAR1B SDF2L1 SEC11C SEC13 SEC24D SEC61A1 SEC61B SEC61G SEL1L3 SELENOS SIL1 SLAMF7 SLC25A39 SLC35B1 SLC38A5 SLC44A1 SPATS2 SPCS2 SPCS3 SRM SRPRB SSR1 SSR3 SSR4 ST6GALNAC4 STMN1 STOML2 STT3A SUB1 TENT5C TIMM17A TMED10 TMED2 TMED9 TMEM208 TMEM258 TNFRSF13B TNFRSF17 TOR3A TP53INP1 TPD52 TRAM1 TUBA1B TUBB TUBB4B TXN TXNDC11 TXNDC15 TXNDC5 TYMS UAP1 UBA5 UBB UBE2C UBE2G1 UBE2J1 VOPP1 XBP1 YIF1A ZBP1 ZBTB38
